Paper: PMC12847547
Gene lists read by software from the paper's tables and supplementary files (Rummagene). Names were converted to human gene symbols, whatever the organism studied; row order is not kept.

Column: 262_2025_4290_MOESM1_ESM.xlsx-Table_1-Supplemental_Table_1_Secreted_Proteins_Across_Multi-Omics_Analyses
Genes (759): PTCH1, OGN, GOLGA3, LPAR1, TIMP1, GZMB, KLHL42, SGIP1, CFI, IL12A, BOC, DMWD, MMRN1, REN, TSHB, CSF2, CYGB, CXCL10, MAP4K3, PXDN, BACE1, CHIT1, GFOD1, CERCAM, ADAMTSL3, PDGFD, SMOC1, EPCIP, VMO1, C1QB, TPPP3, LUM, ECM2, AADACL2, EBF1, A2M, C9, SCPEP1, MMP3, CCL14, PILRA, NELL2, HMSD, FASLG, FMOD, PLA2G2D, SPSB1, PLA2G5, MAMDC2, LTBP4, FDCSP, F13A1, GGT5, CILP, TECTA, APOL1, EXT2, CD48, BTNL9, JCHAIN, C7, LTA, ADAMTS1, EFHD1, IL4I1, INSR, FBXO32, GLT1D1, GHR, RUNX1T1, ITIH3, IGSF10, THBS1, MOXD1, MEIS2, PCDH18, C2, TIMP3, ADIPOQ, GDF7, S100A8, TBX3, LOC102723407, PARM1, MAN2B2, LRRC15, TANC1, SEMA3D, TAGLN, VASH1, TLL1, ROCK2, CD160, MCAM, STRA6, GREM1, ORM2, PLA2G2C, KNG1, PTGIS, PTN, ENPP2, FAM20C, RNF152, NCAM1, COL5A2, GZMM, ANGPTL7, FRMD6, PDE5A, FNDC7, MZB1, ANTXR1, CD163, CST7, PRR16, IGFBP4, CELA2B, MYO1D, B2M, CTRL, PRKG1, SMPD1, IL15, SFRP2, ULBP2, GZMA, WNT5B, STC2, AOC3, SLIT3, GLI3, SNRPF, CLMP, CYB5D2, HGF, NTN4, SOD3, FLT3LG, TNF, WFIKKN2, SMTN, KPNA4, ESAM, KIAA1755, CTRB2, C16orf89, DNM1, APOD, MMP13, CDC42EP4, CXCL13, ACVR1, MPEG1, ANGPTL5, SCG2, PDCD1LG2, IGLL5, KRT1, MYH10, RBMS3, MYOC, NEDD4, CD40, F11, RNASET2, PAMR1, LECT2, COL27A1, PRELP, ESM1, CRISPLD2, NDN, RNASE6, OSM, CPA6, EGFL6, NME1-NME2, CCDC102B, KANK2, VEGFC, GFPT2, C1QTNF9, HYAL1, VTN, TXNDC5, COL4A6, IL15RA, ACACB, LRG1, IL17RA, SFRP4, COL1A1, KIR2DS4, IGFBP5, OLFML2A, ZCCHC14, FCRL5, LRRC17, PTPRD, LPA, PNLIPRP1, MMP12, NTN1, PCOLCE2, ADAMTSL1, ROBO3, PGLYRP2, TNFSF13B, ELANE, CHI3L2, C1S, CNN1, RAPGEF5, C6orf120, PLAC9, THSD4, PTK7, SGCB, IL16, OLFML3, CCL3, FRY, RSPO1, BNC2, CCL8, ARHGEF10, PLA2G7, DHH, COX7A1, IL18, KALRN, SMPDL3A, ATG101, HPSE, MFAP5, CCL18, MASP2, CSF2RA, MFAP2, PCSK6, CBLN3, LEFTY2, CCL5, CACNA1C, PIEZO2, CFP, HPSE2, MIB1, IL12B, CDH13, TGFB1, CRMP1, GJB2, C4A, SECTM1, GLT8D2, ANGPT4, NBEAL1, FAP, C8G, FBN1, LRPPRC, PTX3, PMM2, ANGPTL1, FSTL1, IL23A, COL6A1, RASSF8, PKIG, SMOC2, SRPX, CHPF, CCBE1, GZMK, F13B, LY96, RHOJ, ANGPTL2, FNDC1, ARHGEF17, CSF3, ADAMTS6, CCL13, HSPB6, NR2F2, INSL3, BTC, ADAMTS9, COL6A6, THY1, FGL2, FADS2, NOTCH4, TNFSF13, EFEMP2, CDC42BPA, LCAT, GREM2, ANGPTL6, XCL1, DPT, KDR, SCGB1A1, COL6A3, PODN, TGFB1I1, ADAMTS10, TNXB, TGFBR3, OMD, ADAMTS4, PI16, SPOCK2, IMPG1, CXCL1, SERPINF1, COL6A2, RGS5, APOC1, NFASC, MARVELD1, RNASE2, GAS6, DCN, FGF16, FAM180B, CILP2, CFD, MMP10, FAM20A, OTOGL, FGF5, MPDZ, SCUBE1, RASAL2, LAMA2, RHBDF1, SNAI2, RGS16, ISLR, CCL23, NID2, OLFM4, PM20D1, EBI3, NID1, FCER2, CCL22, IL13, CHI3L1, TNFSF14, GJC1, TULP2, EDNRA, GPR4, C1RL, BCHE, XCL2, LTBP1, JAM3, SASH1, IL1R1, PDE3A, FBLN5, IL27, HIP1, LCN6, SETD7, ZBTB16, AOAH, PDGFRB, SLIT2, ART4, ANK2, LINGO1, GRN, LILRA5, SERPING1, IL22RA2, APLN, RSPO3, EPYC, GFPT1, MAGED4B, AHSG, PDGFC, IL17B, SOX13, BMP6, TRO, DMPK, CXCL11, THBS2, LYZ, CPA5, CST3, BTLA, LOX, EYS, HIGD1B, COL5A1, LGI4, PGA5, MGAT4A, SULF2, TLE1, LTF, ITLN1, ADCY4, MXRA5, SRPX2, ABI3BP, PRRX1, ANO1, RNASE4, CSF1, DDR2, TCN2, DHRS7C, COL7A1, FCN1, ADAMTSL5, ADAMTSL4, ZNF521, CXCL3, LRRC32, ENTPD5, OSTN, ST8SIA4, ADAM12, SULF1, GULP1, TNFSF11, WFDC1, LOXL2, TMEM200A, IGF1, ARHGAP24, GH1, GZMH, CES5A, IL32, COL10A1, SMR3B, SAA1, COL4A4, FCN2, CD14, GJA4, CCL21, CHRDL1, COL8A1, SCRG1, SERPINA1, LIPC, TFPI, CYBRD1, IL40, LOXL1, RBP7, ITGA11, DOCK1, CCL24, S1PR3, PAPLN, FREM1, EML1, SERPINA3, FAM180A, ADAMTS8, PGA4, SPRED2, MSRB3, PDGFB, LY9, SPARCL1, VGLL3, RARRES2, CYTL1, ALDH1A2, IL33R, CXCL12, CXCL16, IL6, APOE, SERPINA5, HTRA3, MGP, PLAU, F8, NOG, ROBO1, C11orf96, MRC2, FGF7, NTF3, COL18A1, CCL4L2, ABCC9, FCGR3A, EDN3, OLFML1, FGFBP2, SLAMF1, DIO2, LCN12, PTP4A3, RNLS, GNLY, NOTCH3, NIPAL2, APOC2, BPI, RCN3, FOLR2, NFATC4, TOR2A, DLC1, NXN, SPOCK1, CDH11, MMP25, FN1, PDLIM3, HBEGF, TPST1, MMP8, CHRD, CETP, CTHRC1, ADM2, C1QTNF2, IL10, FBLN2, COL16A1, PLA2G2A, COL22A1, VIT, SFRP5, LMCD1, PCOLCE, MMP11, DHRS4L2, SORBS1, C1QTNF7, COL1A2, MAP4K5, NPB, DAAM2, MXRA8, PGLYRP1, LY86, PKD2, GAB1, MEGF6, CD40LG, CCL19, LOC102724971, IGFBP6, MATN2, GPLD1, PCDH7, MASP1, SFRP1, RNASE1, TGFBR2, DEFB124, PCDHGC4, EMID1, FBLIM1, BTD, TNFRSF1B, DEFB132, CFB, PTGFRN, ADAM9, C2CD2, NXPH3, HEYL, APOLD1, MMP1, GPX3, LCN10, ERAP1, C1QTNF1, CLIP3, FRZB, LILRA2, ITM2B, CLEC3B, IL33, RNF24, GSN, CXCL2, SIRPD, TUBG2, ITGBL1, CD248, CTSK, ZHX3, CRHBP, EMILIN2, CCL2, IL6ST, AGRP, MINPP1, NBL1, FCGR3B, HAMP, COPZ2, ASAP2, EFEMP1, BMPER, ANGPT1, NETO1, CMA1, SHBG, SRGN, EFNA4, SEMA3G, PEBP4, SPX, ANGPT2, CREB3L1, TEK, MUC6, CXCL9, IFI35, ASPN, DKK3, RBMS2, SLC19A1, COL14A1, IL11RA, CCDC80, SNED1, PCDH12, DKK1, WNT5A, PTPRG, C1QC, C4B, BMP5, GALNS, CREG1, C1QA, COL11A1, TREM2, KL, NRG2, CTF1, BGN, ECM1, NUMBL, NAV1, HTRA4, RELN, ALDH1A3, IL18BP, PTPRS, UCN2, CTDSPL, AGGF1, PTGDS, IGFBP7, PROS1, IFNG, PDPN, FBLN1, ACTA2, DKK2, ADAMDEC1, SEMA3B, REG4, PLG, HAPLN3, CDCP2, CD6, MMP16, SPACA5, C3, ANG, LGALS9, TIMP4, F10, CSN3, FGF10, FAM114A1, ABL1, BICC1, ANKRD50, ZBED3, TGFB3, COL4A1, KCNJ8, IL6R, THBS4, CSPP1, NDST1, FCMR, BMP1, ST6GAL1, IL4R, CTSB, DOCK6, ABHD15, HMCN1, SLC14A1, COL4A3, CLU, ARHGEF25, PDGFRA, CPXM1, COL3A1, SPARC, PPT2, CC2D2A, TRAM2, SSBP2, MFAP4, VEGFB, OTOA, C1QTNF6, C1orf54, IGFBP1, TMEM119, EMILIN1, RNF146, CALCA, SSPN, COL15A1, HHIP, PTPN13, LEP, ACRBP, OLFML2B, POSTN, ADAMTS2, LTBP2, PGA3, DNASE1L3, ENAM, COL8A2, BMP4, CCL16, HLA-E, TNFSF12, CDNF, SPON2, APOL4, ITIH4, CCL4, CRTAC1, USP13, C6, ITIH5, CFH
